Paper: PMC10827349
Gene lists read by software from the paper's tables and supplementary files (Rummagene). Names were converted to human gene symbols, whatever the organism studied; row order is not kept.

Column: v319.xml-Table_1-Candidate_gene_s_1
Genes (13): BCAT2, GCKR, GLS2, GLUD1, GRB14, HNF4G, IRS1, PCCB, PPM1K, PRODH, RLN3, SLC1A4, SUOX
